Source: Rummagene, which extracts columns of genes from supplementary tables. Genes are given as human symbols even where the study used another organism, and not in the table's order.

Genes (10): TXNIP, FOXP4, FN1, CDH2, CDC42, CCNB1, SOX12, CCL22, IRF7, ZEB2
Column: 12943_2020_Article_1266.nxml--miRNA_target_genes_protein
Caption: RCC. The expression and functions of dysregulated circRNAs in RCC are listed in Table **1**  Overview of deregulated circRNAs in renal cell carcinoma (RCC)ZEB2CCL22FOXP4AMPK and PI3K/AKT/mTORJAK1/STAT3 and MEK/ERKSOX12IRF7CDH2Ras/Raf/MEK/ERK and JAK1/STAT3CCNB1__PI3K/AKT and mTORE-cadherinTXNIPCDC42FN1

Paper: PMC7559063
